Source: Rummagene, which extracts columns of genes from supplementary tables. Genes are given as human symbols even where the study used another organism, and not in the table's order.

Genes (92): ADAM11, CELSR2, CNKSR1, CACNA1C, KCNN2, PROX1, MYLK, ADAMTS18, ADAMTS5, USP8, SLC4A7, GOPC, UST, JADE2, SLC41A1, IRF2BPL, DAG1, CACNB2, SLC4A3, KCNN3, BCL11A, LTBP3, RAPGEF2, KIAA1755, SLC4A4, AGAP5, ARHGEF40, EPAS1, SP3, CDK6, MYPN, TSC22D2, RNF220, DBH, SOX4, HOXC5, PHACTR1, SYT10, CACNA1D, HERC1, CHRNA1, PALLD, ANPEP, SKI, CELF1, SOX15, SERTAD2, FHOD3, SPEG, DCHS2, ZFPM1, SCN5A, LITAF, ADRB1, IGF1R, NPR3, BAZ2A, DPF3, ZFPM2, GRID1, BMP2, KLF5, TTN, SLC22A23, KIF3C, OBSCN, IRX4, FAT1, DEK, SEMA3F, KCNA2, SCN10A, KLF12, TFPI, KCNA7, KCNIP4, SLC2A1, PDE3A, NCOA2, HOXC6, TRIM2, SLC16A12, LHX3, FLNC, MYO1C, SLC8A1, ZFHX3, CREB5, PLN, SEMA3C, SYNE2, BAIAP2
Column: elife-82459-supp4.xlsx-Supplementary_File_4e-Unnamed_9

Genes (23): FGD6, SEMA5A, RAC1, FLT1, TFPI, PALLD, TGFB1, HNRNPUL1, KCNK5, CFTR, MYO1G, RASGEF1B, SKI, ABCG8, FURIN, NEK9, PHACTR1, HNRNPD, SLC22A4, RPS6KL1, ZFPM2, KLF4, HDAC9
Column: elife-82459-supp4.xlsx-Supplementary_File_4f-Unnamed_9

Genes (5): ESD, HP, UBR5, SI, SLC4A1
Column: elife-82459-fig1-data3.xlsx-All_phenotypes_merged-Cardiac_Trait
Caption: and functional validations; 288 unique SNPs were identified, which were mapped to 261 genes (**Figure 1—source data 3**)  All FastEpistasis data on mean phenotypes, per quantitative trait.Single nucleotide polymorphism (SNP) ID, position, associated genes, and statistics are indicated for both focal SNPs (left) and their interacting SNPs (right). Each sheet displays the results for indicated quantitative traits, except for the first one which is a merge of all quantitative traits association analyses

Paper: PMC9668334 (part 3 of 3)
